Source: Rummagene, which extracts columns of genes from supplementary tables. Genes are given as human symbols even where the study used another organism, and not in the table's order.

Genes (999): CORO2B, ADIRF, SEMA6D, MATN2, CWH43, RIMS4, TAGLN3, FNDC10, PRAC2, PDIA2, INSM2, GPC1, TRIM71, APOE, CCNO, PHF23, MRPL49, FIBCD1, ARID3C, LRP2, GAREM2, FST, EVX2, FOXD3, SOX15, C1QTNF2, HMX2, LBX1, CACHD1, DES, FAM20C, PDE12, DIRAS2, TOR4A, DLX6, SRMS, HSPE1-MOB4, RPL28, HUNK, GSC, LHX2, SNX14, CEP170B, ANO4, NACAD, ATP1A3, OTP, TUBB6, FOXQ1, MMRN2, DMRT3, BHLHA9, ARTN, CLDN11, CRABP1, KL, NPTX2, NPTX1, LSR, DLX2, BARHL2, CXCL3, KDELR3, BTBD17, HDAC9, MPIG6B, TJP1, HSP90AB1, ZAR1, SGCB, UTF1, ABCC8, HAPLN2, SFTPC, DNAH2, SIPA1, FOXN4, STPG3, LRRC10B, ADAMTS8, TMEM190, PAX2, RRP7A, FSCN2, PBK, DUOX2, RSPO4, EOMES, HBA1, SORCS2, FABP5, ST6GALNAC2, RFPL2, PIGQ, SLC10A1, TACSTD2, WIPF3, SLC38A4, LRRN1, RPS16, GPRC5A, ENOX1, RBP7, IL36R, FOSB, CCT3, MAST4, SOX1, NPNT, VSNL1, GJB6, EPHA8, EBF4, RBM24, THSD7A, TRIM2, SLC2A12, ACADVL, WNT6, COMMD1, POPDC3, HBQ1, LEF1, DMRTA1, NRN1, NSUN7, EGR1, UCN, SCUBE3, INTS12, LHX9, ERC2, VWDE, L3MBTL1, IRX5, PTPRG, ANO1, HS3ST6, WFIKKN2, KANK3, LYPD1, SPEG, ISL1, PSMG4, MAL, MAPK12, RPS19BP1, MAP1LC3A, PPP1R35, DPYSL2, CBX8, HMGA2, KCNS2, GSC2, CRLF1, ICA1L, NWD2, TMEM98, PRPH, NRG2, IRS4, KCNK15, NKX1-2, BEST2, RGMA, MCCD1, FGF3, INTU, ESYT3, GPR63, CABP7, BTG2, ALX4, FGF4, IGFL4, TH, UBE2S, OXTR, PRRT4, SMTNL2, STC2, ASCL1, GRIN3B, GSX2, ADAMTS9, SRP68, DIPK1B, GATA2, CCDC17, SLC6A15, NMU, WDR54, BARX2, DVL2, SUPT5H, DIO3, GRAMD2A, BMPR1B, VSX1, PAQR9, PPIA, SLC12A8, SLC1A2, EN1, HTRA1, LHX1, TMEM145, DAPK3, ROR2, NHLH2, ZNF584, IGFBP5, SLC10A4, TEAD4, DUOXA2, SFRP2, TSPAN4, AP1M2, ART1, KCNK13, CPT1C, ABHD16A, KISS1, FBXL18, ZNF536, KLRG2, PLEKHG2, GPR37, KCNA7, PLEKHA4, COCH, PPM1E, DUOX1, TENM3, NEU1, CILP2, FOXE3, NOTO, NUCB1, HMX3, DSC3, SOX18, TCEA2, ACADL, COL2A1, ERCC1, OTOF, EFNA5, PVALEF, CKM, KCNV1, HBA2, TLX1, GSX1, TICAM1, ADRB3, TUBB2B, CYP26A1, POU3F2, RETREG1, DST, MUC4, THPO, PRSS56, SLC25A48, ADAP2, NUDT18, NOTCH3, RBPJL, ASPNAT, CERS1, NAT14, HSD17B12, NR2E1, MYOCD, C2CD4C, PIP5KL1, RHCG, MIXL1, PLA2G6, DLG5, TFAP2A, IGFBP2, LY6G6C, PPP1R3G, HACD1, MT1M, PCDHGC3, DNER, POLR2L, PTGER1, APTX, SHC3, TCF7, ILDR2, PNMA2, PRDM14, DLX4, IZUMO2, NTN1, HNRNPA1L2, PPP1R1A, ARHGEF28, HOXD10, HOXD11, MIOX, NEUROD2, STAC2, HIPK4, NKX2-3, TMEM210, OSBPL5, EMX2, IL11, SARS2, ZNF662, ARX, ADAMTS19, NTF3, MAPK15, SFTPD, CYP27C1, NXPH3, VWCE, GJC1, FEV, SLC4A11, NKX2-8, RPL18A, SIX3, SP5, LPAR3, DDAH1, TMEM132B, MYL6, LRRC7, CSDC2, FAM131A, NXNL2, SPACDR, ACOXL, DDAH2, SH2D5, CNTN4, NHLRC4, PPP1R27, PAH, TLX3, DBX1, SSC5D, MCIDAS, RAET1L, C2orf81, KRT18, ZIC2, FSTL4, GDF1, SSTR2, INS-IGF2, GHR, PCP4L1, NKAIN2, MAB21L4, HCN4, UCP1, LRCOL1, TCHH, SHISA7, CSTB, EPHA2, RASGEF1C, RBP4, HBEGF, HAND2, CEMIP, ENTREP1, WNT10B, NFS1, ONECUT3, IRX3, DPYSL5, COPZ1, NKAIN1, CAP2, CLPSL2, CCNL1, WNT2, NRP2, GDF7, SLC26A4, GABBR2, LYPD6, MTNR1A, LMX1A, APC2, SLC30A2, XKR5, BDNF, HCRTR1, FAM181B, ETF1, GMPR, HAMP, KLC3, VGLL2, BMP4, CPSF4L, IGFBPL1, FREM2, TULP2, DDX39A, KCND3, STX1A, RCN1, HSPE1, NR5A1, AVPR1B, WNT7B, NKX3-1, ISL2, CACNG4, DPY19L2, TBX15, PYCARD, PTGER3, FOXG1, FAHD2B, TRIL, TMEM179, TUBB4B, PITPNM3, ZFHX4, DLX1, JPH1, KRTCAP2, PRKCG, MEOX2, MEGF11, CTDNEP1, SIX2, TMEM150C, DUOXA1, NDNF, MAP6, SAP25, NKX6-2, RPS28, DMRT2, RPRM, NEUROG2, C1QTNF12, GARIN5B, EBF3, ADGRG2, RHOD, TFAP2B, TNFRSF18, BARHL1, CBLN1, GALNT16, SIX1, CC2D2A, GAST, ASIC1, MYRIP, KCNF1, VENTX, VWA5B2, ERICH5, ST8SIA6, RAB11FIP4, TEKT5, PRR35, HS6ST2, WNT5A, CLPSL1, HAPLN3, NFKB2, RAP1GAP, SHH, NDUFA7, PDGFC, PPIC, TMEM59L, KIT, BEAN1, LSMEM2, CHST8, GNG13, TPT1, ST14, LRRC49, SIM1, DKK1, MSH2, FOXE1, SLITRK3, HAP1, RGS6, ADAM32, TAC1, SLC25A44, FOXB1, SLC6A4, SULF2, NRARP, APBB2, FOXI3, ZNF385B, IBA57, GNMT, SV2C, NKX2-5, DIP2C, PCSK9, COX20, PDX1, OTX2, KANK4, RNF123, CADPS, VAX2, NUP210L, KCNJ5, SEMA5B, MAFB, ANKS1B, MRAP2, BEGAIN, ADCY5, DNAJA1, SLC8A2, SP9, MYL3, ANKRD36, CCDC177, RASL10A, CYP26C1, PPP1R15A, HS3ST5, CRHR1, EZR, MAP4K5, PRR18, SOX21, OLFML2B, SLC26A5, MATN4, B3GNT4, NKX2-1, CHRD, PYDC1, ATP6V1C2, ECEL1, JPH2, DHH, VAX1, DOC2B, RBM20, DLG4, ABHD11, SHISA8, CD9, ZDHHC22, LGI2, TMEM200B, PTH2, CFAP73, RHBDL3, OTX1, UMOD, DCLK2, TCF24, CPNE9, LINGO1, SPATS1, ADM5, GBX2, NEFH, MMP17, KIF26A, UTS2R, PRRX1, GPR17, SEC14L4, KCP, FGF19, PTK6, ATG101, PRDM16, HELZ2, ZNHIT2, TRIM72, NTRK2, HRK, PCDH8, DPF1, SOX2, BEND6, TM7SF2, GRIN2A, LRRC71, DMBX1, IL31, BARX1, LGR6, TBR1, C8orf58, ANKRD34B, DNAH12, KCNS3, EIF1, KCNS1, CHRND, MOGAT1, CNNM1, ZNF629, C6orf141, EN2, ZIC5, LMX1B, COMP, CYP26B1, FOXB2, PTCH2, LHX4, TMEM121, CACNA2D3, PAQR6, POPDC1, AMH, FGFR1, DRC5, EEF1A2, PYGM, PPP1R14C, FBXL15, EGR3, TPBG, GPR161, ZNF711, PRX, POU4F1, PTH1R, MT3, MRNIP, MLNR, HS3ST2, CIMIP2A, MSX1, POU2F2, ATOH1, FADS6, GFY, GALR2, SLC5A5, LRRC26, NKX3-2, LSMEM1, FOXL2, CCBE1, ERG, PLPPR3, PLAC9, SLC7A10, NRBP2, LRRTM1, INPP4B, FEZF1, CFAP299, GABRA6, FOXL2NB, HAS3, INHBB, SH3GL2, DCDC2, LY6G6D, DGKZ, CFAP65, ZNF232, C1orf74, CYP24A1, NPAS1, HTR6, ERBB4, BTBD19, HOXD13, NTF4, ANKRD18A, KRT78, MFSD2B, SAMD5, NOL4, PLSCR4, SKOR1, CHD5, TFAP2C, TSPAN31, HOXD8, TMEM238, HR, SCN5A, TMEM178B, MST1, ALX1, IL17REL, REEP2, CRTAC1, ZNF512B, PAPLN, JMJD6, MAFF, BHMT, VSX2, PHLDA2, EBF2, PAX7, RFX6, CLIC6, ESRRG, SYT9, OSTM1, ARHGEF7, LMO1, OXR1, HOXC12, GLI2, INS, ACOT4, CAMK1G, MAEL, MAP3K15, PROSER2, PAQR5, NPPC, RAB6B, ELAVL2, SNX32, TTLL10, CDH3, PTPN14, WNT3A, EVPL, IQCN, SLC7A2, GPR3, GAL, PCDH7, TBX2, NLGN1, HAND1, POLG2, KRT76, PPP2R2C, NUPR2, THBS1, CH25H, ENTREP2, ALX3, PDE4C, NKAIN3, SOBP, INA, GDAP1, MINAR1, ANKRD18B, RHOV, SNRPA, MDFI, BTC, KCNK9, CLDN3, EGFL7, SHTN1, CXCL1, GABARAP, TRPM5, ARHGEF3, LAMB3, GRM4, CLDN4, KLK4, LHX5, FTCD, EEF1A1, MAPK4, SLC22A3, TMEM61, RHOB, FBXL16, MED12L, GREM1, PLEKHN1, WT1, FAXC, MROH5, LAMA3, PDE3A, MYCN, KCNJ4, AZU1, COQ8B, PERM1, CRYBA2, ELANE, PAX3, CYFIP1, EVA1C, ROBO3, RET, RBBP8NL, AADAT, PVR, DMRTA2, SCN3B, HOXB13, ARF4, MKX, LAMC3, MEIOC, GALNT18, LILRB3, NEUROG1, LMTK1, MGAT4D, OTOP3, ADRA2C, FBLN7, FOS, RNF182, NKD2, OCA2, TXNRD3, HPCA, FGF18, AMZ1, KCNN2, SLC4A10, KRT8, MC1R, HES4, SEMA4A, DNAH10, IGDCC4, ATP8B3, KCNJ12, FNDC11, CACNG7, SCN4B, DOCK1, ADAMTSL4, CDH11, PDGFA, DNAJA4, WNT1, ERFE, CALCA, ASS1, TUBB3, IQCC, LGI3, LRFN2, AIF1L, KCNK7, PACSIN1, ACP4, C1QTNF4, GRIN3A, PITX1, CPLX1, GCGR, PRDM6, ROMO1, ART5, BGLAP, WNT9A, CLGN, KIF7, HOXD12, NKX6-1, SLC35B2, ISM2, TMEM17, CNPY1, AMOTL2, ULBP1, P2RX2, C14orf132, WNT7A, SHISA3, FXYD4, QRFP, ASCL5, PRDM13, LGR5, LHX6, TBX4, GARIN4, SLCO5A1, KPTN, USP11, TTPA, CHRM3, GJA3, RPL22, LARP6, SPTB, EVX1, EPPK1, PAX6, CRYBA1, CGNL1, SAMD11, RFX4, PCOLCE2, CCDC158, ACTG1, HDAC10, TAL1, CYCS, UBALD1, PDGFRL, MAP7D2, KRT79, HCN2, EMILIN3, COX6B2, POU3F3, FRAS1, PRAC1, NKPD1, PPM1N, FOXF2, BOK, INSM1, DNASE1L2, UCHL1, EFCC1, PHLDA3, FAM43B, MUC6, ARHGAP40, TNNT2, DUSP9, STOX1, DLX3, LAMA5, NFE2, NEBL, ECT2L, RHBG, PPP1R9A, PDZRN3, BRF2, TUBB8, TCHHL1, CPNE7, CHN2, GALR3, KIAA1614, REEP1, ONECUT2, SPSB2, B4GALNT1, JUND, RNF225, GJC2, GABRB2, LRRC8E, TSSC4, COL13A1, SYT8, DRC1, RAI14, PAX9, GAD1, UNC5A, HOXD9, ASGR1, ITPKC, NODAL, RBFOX1, NDST3, EPHA7, METTL23, SMOC2, COL20A1, RPRML, PRTN3, CHRM1, ELP5, EMX1, PRDM12, TMEM200C, MEIS3, SIM2, MARK1, HRH3, SCCPDH
Column: 41588_2026_2755_MOESM6_ESM.xlsx-top1k_proteinCoding_gene-Topic31_Gene

Genes (1000): SASH3, PECAM1, JSRP1, C8orf88, KCNA2, UBE2E2, WIPI1, CCDC110, BST2, TNIP1, CHRNE, TRPV3, PAK1, CLMN, SMR3B, TAGLN2, TLR6, NLRP2, MGP, DPEP3, CSRNP1, FHIT, IZUMO4, TAB2, ARSG, BAIAP3, QPCT, KLF15, SLC8A3, CEP85L, IL4, PPP3CC, PDLIM3, PARM1, NFATC4, RAB42, ZNF791, PAPSS1, PRCP, CYSLTR1, RGCC, PLEKHD1, SYK, CALCB, GBP6, CAPN10, FMNL1, SAA4, NFKBIA, AKR1B15, CLIP4, PDIK1L, GRHL3, SETBP1, NXPH3, NCOA3, CD40, SLC48A1, KDELR1, PRSS55, CCL5, DIRAS1, MYL2, CACNA2D2, OSBPL6, RAB31, KIF6, SLC12A4, KRTAP9-7, SLC22A17, OCA2, ATP8B2, CCM2, MNS1, PRPF19, P3H3, ATXN1L, CCSER1, HORMAD2, XBP1, NEURL2, GLT8D1, BHLHA15, PPM1M, FILIP1L, CCDC182, NRTN, LCN15, XCR1, AHNAK, VOPP1, OR5K4, STAP1, SFMBT2, ETV6, PIM2, CCNE1, TENT5C, YPEL5, SLAIN1, TMEM45A, PRDM8, NOD2, KIF19, ADAM28, NEDD4L, SIRPA, WNT8A, MKLN1, FAM78B, FREM3, STK4, TMEM266, CNTN5, C20orf203, ADRB2, TET1, PLAGL1, CALML6, CTU2, HBM, CALCRL, KCNN3, USP6NL, LHFPL1, OAZ1, SIPA1, PIK3AP1, EDEM1, ARHGAP42, PALD1, E2F5, ADGRG1, IL6, RHBDF2, RAB3B, NRG4, STAT4, STK17B, TCF23, RCN3, BHLHE23, WNT16, SKIL, NEDD9, MGAT3, IFNLR1, OR10A4, UMODL1, ACOT9, IDH2, FCRL5, BMF, IL10RA, FNDC3A, GPM6A, ZC2HC1A, ITPR2, SELPLG, HDAC7, ATP2A3, LRRK1, BOLA2, DST, PRND, PLEKHO2, E2F2, MDFIC, SLC1A4, DENND6B, NGLY1, DUSP2, SHB, TGIF2, PRKACB, ZNF804A, NME8, RANBP3L, ADAMTS14, ZNF853, SP110, RIOX2, IKZF3, SLC25A19, EPB41L5, ATP6V1E2, DIPK1A, ARSI, BCL2, NUGGC, CYFIP2, UBE2QL1, OBSCN, PDC, ALDH4A1, GP9, SLIT1, AP1G1, SLC35A2, TNFRSF13C, LRP8, MED12L, DDN, SLC29A1, PJA2, MEF2D, MAN1C1, TYMP, ZNF627, SELENOT, SLC17A9, EDA, CLIC4, NDST1, MCFD2, APOBEC3A, SYTL1, SPTB, SEC14L1, FAAH2, NPIPB11, HHAT, OR51B4, SLC2A5, INPP5A, DBN1, FCHSD2, STRBP, IRF4, OSBPL9, CYBA, NLRP7, CCDC102A, MTUS1, CLINT1, LTA, MYO5A, TIMP2, PLA2G2D, COBLL1, SMR3A, OR5K3, ARFGEF3, CRYBB1, COL4A3, STX11, SLC12A3, APOBEC3B, MCCC1, LONRF1, ST6GAL1, FCRL4, EZR, BCAT1, ATP6V1C2, ACP5, COMMD3, GLIS1, P2RY6, ZPBP2, FLT3, FSD2, APBB1IP, HERC2, CIB3, SRGN, EXOC3L4, WNT5B, KANSL1L, MYLK, MOXD1, MERTK, FAM78A, CIMAP1B, ANKRD18B, RCSD1, UPF2, SLC35F2, SLC44A1, RTL5, DUSP5, TMEM109, COXFA4L2, GLRA3, SHISAL2A, ZBTB8B, NXPE3, KCNJ10, PARP8, CHST11, RGS2, ODF1, TRPC3, SFTA2, NFKBIZ, TEX19, RASSF8, SOX5, KLHL6, DNASE1L3, TMC6, MAP3K1, CFLAR, CFAP53, ITGAL, LSM10, CTSZ, GFI1, FAM131C, PIP5K1B, CRYBG3, KRTAP29-1, TAS1R3, ALDH5A1, CR2, TMC8, PTCRA, RNF122, CYTH4, SMIM1, MCF2L, WDFY4, ZNF395, TNFRSF13B, LIPF, GNG7, CD44, RAPGEF1, IKZF1, SCRN1, LRRN2, ALDH3B1, C1D, ITGB7, BTG2, GCSAM, NPVF, TMEM74, KLF12, BEND6, JCHAIN, IL17C, FSIP1, CHST1, RBP1, NUMBL, QPRT, TLR1, DUSP1, SPCS2, TUBGCP3, GPBP1, OPN3, PTPRCAP, CXXC4, FZD1, USP48, STBD1, NT5C1A, IL36A, FBXO16, SLC37A2, PRCD, NSG2, SFTPA1, PREX1, RECQL5, COL19A1, RPL24, OCSTAMP, GOLGA6L2, RAPGEF4, KRTAP16-1, ACY3, OR13A1, MDGA1, LRRC36, OAS2, SLFN11, SNAI2, ISCU, ATN1, SAR1B, PIK3CG, FAM90A1, PRSS16, TNFRSF17, SLC7A5, TNNI2, ITGA4, PDK1, RPL36A, GPR25, CSGALNACT2, FZD2, FNDC3B, NPAS3, CHST7, ST6GALNAC6, HERPUD1, TERT, CREB3L2, TRAF3IP3, NFE2L3, CHST15, ARHGAP31, SLAMF1, ELFN2, SPCS1, BCAS4, SYNE3, SMOC1, KRTAP17-1, KLF2, TIPARP, INSR, NDRG2, MEF2B, CD28, ASPHD2, CRYBA4, CEP295NL, DENND2C, SPAG4, CSF2RB, WDR64, NOL3, TMEM268, TRAF3, PLEKHH3, GALNT2, TTC29, MYO5B, NRROS, RIC3, CXCL10, TGFB1, BID, SOCS3, SUB1, NRG2, RGS14, MYEOV, CXXC5, PRICKLE1, F2RL3, ANKDD1A, SLFN13, C16orf54, CECR2, MED6, BACH2, CYP26A1, LAMC1, DNAJC1, SLC16A6, PPIE, HEYL, GPR101, SPDYE3, SSPN, SPIB, ANKRD7, TTI2, SNAI3, NAV2, WDR41, RNF11, HOMER3, LGALS14, JAK1, NIPAL4, REM2, HSD11B1, ZDHHC18, ISG20, GPR19, SPN, ITIH5, GLA, INSC, ALOX5, SPARC, COL22A1, ST3GAL6, AJAP1, TFEC, CDKN1B, DUS2, FCRL2, RSPO3, SYT9, CACNG6, FZD6, HPCAL4, EIF2AK3, QKI, PARP16, LRRC14B, CHSY3, AMPD1, GNLY, TBC1D3, KCNIP2, BMI1, ZBP1, PFKFB3, IQSEC1, FCN1, SSTR3, FAM151B, HSP90B1, GPRC5D, CORO1B, MAGEA1, PRKACG, C11orf24, CAMKK1, UTS2R, DENND5B, RALGPS2, LIPK, IRS1, CTSA, OXR1, TPST2, CBLN1, BEND4, MZB1, NCF4, JAM2, ODAPH, DAPP1, MYB, HEMGN, ZNF215, IL15, DKK1, AKT3, COL4A4, TXLNB, WNT9A, WNT10A, PKIA, GPR63, MESP2, ARID5A, ADAM19, HSH2D, COMMD3-BMI1, IST1, RAB39A, MAP2, GRK6, CBFA2T3, PLVAP, RASA3, MYO5C, CATSPER2, AIG1, MET, ADGRG5, RUBCN, GPR135, SOHLH2, TSPOAP1, CYBC1, N4BP3, IRF5, KCNJ9, AOC3, RARA, LRP2BP, OSBPL3, GPR132, APOBEC3H, TTC9, PLCG2, BOC, TMEM123, PPP1R2, PNPLA8, MVB12A, NADK, SLC23A1, CCL1, BCKDHA, SH2B2, SULT1A1, GTSF1L, CIMAP3, SERP1, ZNF296, KMO, OSBP2, RGS1, EVI2A, FZD3, DNAH1, VAV1, MGAT1, PTPN6, ITGA8, PWWP2B, SSR3, SUCLG2, LZTFL1, DOK3, HLA-DOB, SEMA4A, LDLRAD2, DIRAS2, APOBEC3A_B, BIK, RAPGEF5, NID2, CFL2, SLC47A1, MYO3B, SPPL2B, CD38, BLK, LY9, CFAP43, BIRC3, NKX6-3, GNB3, ORAI2, TMEM86A, B4GALT3, FGL2, PDP2, HMCES, CCR2, CFAP299, UCHL1, SYT1, STXBP5L, KRTAP9-6, CAPN14, PDE4DIP, PLEKHA2, ALCAM, PROB1, THEMIS2, ABCD2, PAIP2B, CALHM1, IQGAP2, CEP128, ACTA1, TLL2, CAV1, HBB, SERTM2, UGT3A2, SCAMP4, MPP2, BIN2, SLAMF7, SPI1, KIAA0513, KCTD19, NBEA, SEMA4D, VIM, CDKN2A, ABHD4, NIPA1, TMEM154, BTK, SH3KBP1, NLRP11, PTPRS, REDIC1, RNASE11, XRRA1, MCF2L2, GPR15, SLCO5A1, PIGX, ADAM29, ZNF532, ARID3A, UGT8, HCLS1, GPR35, SLC43A2, GAB1, SIX4, RABGAP1L, SPMIP2, SOX8, PRDM1, CRH, UVRAG, CAND2, HMGN4, FERMT2, MACC1, ZNF460, HBD, PCCB, CABLES1, RHOQ, DEF6, NCAM1, ASB5, TP53INP1, F12, GLIPR1L1, MANEA, NUP210, CCR10, ALDH1L2, TTC28, RIC1, CDK11A, PRR7, QSOX2, CADM1, AGBL3, INPP5D, LRRC8C, IGF1, PLXNC1, OR2D3, EBLN1, TXNDC5, LATS2, TRIM55, TIAM1, ASB2, MXI1, LIMD1, DERL3, LARGE1, LILRB1, HBZ, NRG3, FBXO27, SARDH, CADPS2, FZD4, ELMOD1, SUSD3, CD69, EIF2AK4, PPP1R16B, MKX, BTN3A2, PAEP, SH3BP5, P2RX1, LSR, FRMPD1, CCDC88C, UBALD2, MARCKS, PTHLH, TEX48, SAA1, CFAP58, GPT2, CDK6, SEC24A, TUBG2, CORO1A, DDR2, SNX20, EVI2B, PRDM2, IL6R, FYTTD1, PAX5, LAMP3, CLDN20, KLHDC9, OR6S1, BHLHE41, ADA, C4orf36, NCMAP, GAREM1, ARHGAP30, TMT1A, C16orf78, ANKRD37, DENND3, AFF1, ELL2, APOBEC3D, AIP, NLRP4, SH2D3C, SPAG1, JAG1, GDI2, CSGALNACT1, HIPK2, TTLL7, CHST12, GRIN2D, FRG2C, RAPGEF2, GABRR1, IGLL5, LEFTY2, PLEK, CCDC97, MDM4, TAGAP, RRAGD, EMB, SLC22A15, OR5P2, CNTNAP1, IFNAR2, DNAJB9, DDX18, RUNX3, OXCT2, TANK, PLCL1, ERICH2, UNC93B1, SPINK2, ZNF423, TAPBPL, AQP3, ATF5, RHOH, APOBEC3C, TNFRSF4, UBE2G1, LIMD2, SUSD4, AKR1D1, AOC2, TMEM156, TMEM91, ZNF860, SLC12A6, SERPINB9, BAG2, TMEFF1, AQP10, ZBTB8A, FASTKD3, XKR6, TBXAS1, CD48, CLMB, GSDME, SPP1, ZNF154, CD27, CORO7, GPNMB, FGF2, CNDP1, CD180, PILRA, FBXO17, ITGB8, OR10A2, KCNQ1, TLK2, THAP5, TRAM1, ELOF1, DGKI, EPB41L4A, ST6GALNAC4, ADAM8, SLC35G2, CD79B, LMF1, DAPK1, TSHR, AEBP1, NEXMIF, TBC1D12, BLNK, RNF126, LRRN1, CTHRC1, GTF2I, ACSF3, ARHGAP27, FLI1, SDC1, CFAP77, UBE2J1, GSTO1, ALDH1L1, SFT2D3, LRRC8D, CCDC69, DCPS, KCNA3, LOXL4, RHEX, CDH23, SAP30BP, SMKR1, GSTM2, GPLD1, POU2AF1, TNFRSF18, BMP8B, PLD4, GJB2, BTBD17, KCNQ5, TOR3A, PRKD2, CD300A, PDXK, CCDC88A, FOXR2, CCNI2, FAM187B, RAB35, ATP5MG, WHRN, HEY2, WDR17, BMP6, FMNL2, FGD2, ARHGEF40, LRRC34, GPR176, ERN1, FMO1, PRDM15, UNC13B, ERVMER34-1, MTG1, PIEZO1, IL12A, BMP8A, GLDC, THRSP, TBC1D9, TCF3, TREML2, RPL36A-HNRNPH2, DUSP26, CEACAM21, GSAP, DLL4, SLC35G5, CD1D, GM2A, BRSK2, PKP2, GYPC, ATP6V0A1, LYN, ZEB1, GPR160, SLC2A12, CALML4, ARHGAP23, TGIF2-RAB5IF, GOLGA8S, EML2, DAB2, MRGPRX4, BOLL, PSMC3IP, GARIN2, RAC2, P2RX5, ANKRD53, MIXL1, LSP1, TCL1B, F2R, ATOSA, RGL3, OBP2A, PAM, RBM38, ZNF385C, PPFIBP2, RPA3, TIGD3, RNF166, KCNH2, ST8SIA4, FBXO40, GLDN, KCNN4, CLPTM1L, KLHDC7B, LAX1, OXSM
Column: 41588_2026_2755_MOESM6_ESM.xlsx-top1k_proteinCoding_gene-Topic32_Gene

Genes (1000): ZNF839, SF3B4, PPP2R5A, XBP1, PDLIM5, PHF23, DSG2, KRT18, BRMS1, CCDC92, TCF7L2, KBTBD11, FRK, PPP1R14D, BRF2, ACSL5, ESYT1, ID4, SOX9, SRSF2, RPS29, EIF5, CYB5D2, GPRC5A, CACNA1D, ZZEF1, SCNN1A, TMEM170A, A1CF, RPS2, OVOL1, ITGA7, CCNYL1, ACVR2A, PIM3, CSNK1E, UPK2, MPC2, RPS28, KRT15, LRIG3, TSPAN8, TMEM179B, CNNM4, SREBF2, OXSR1, TLE3, KIAA1671, PGCKA1, LSM1, OTUD7B, ERF, BMP2, ABHD11, CD151, SFN, ARFGEF2, HNF1A, GNB1, PKDCC, CLUH, CBX4, ZFHX3, GALNT3, TUBGCP6, FOSB, RAVER2, TDRD7, HOXA2, ZNF575, TINAGL1, NR2F6, CHKA, MAMDC4, VPS28, RTL10, RAPH1, HNRNPA2B1, DALRD3, ABCC3, RPL3L, CD2AP, AAMP, SENP3, IL17RB, KIFC2, FDFT1, MINDY1, HAPSTR1, CERS6, B3GALT4, SERINC4, MFSD11, PTBP3, PHGR1, CD24, CDHR2, SH3D19, HMGCS2, DSP, FTL, C1S, BTNL3, AFAP1, ZNF217, MRPL49, CD46, ZMYND8, LSM4, SRC, PBLD, CTDNEP1, BAX, DYRK1A, HSPA1B, NOXO1, CTBP2, PAK1, SDC4, ADD3, YWHAH, IHH, CCDC183, ACVR1B, PDXK, PAWR, TJP3, SULT2B1, IFT38, PRR15L, LCN12, EWSR1, ZNF710, PLXNB2, PTCH1, FGD4, PRAC2, USP38, TUBA4B, PAGR1, PPP1R3A, ZKSCAN1, MRPL12, SACK1B, FOXB2, ITGB8, LENG9, EEIG1, SACK1H, C2orf72, ASPG, ATP6V1E1, TRPM4, CDH1, UGDH, STX10, HOXD8, ZFTRAF1, ENO3, BLTP2, CDC42EP1, PUM1, LLGL2, PIK3R1, PCK1, HOXD9, SPINT1, LAMB1, TANC1, ABO, NECTIN2, RPS18, SPACA4, PAX3, ITGB4, EVX2, EIF4G2, RBM7, MVP, CMIP, GTF2IRD1, C11orf71, TM9SF3, HSD17B11, ZCCHC2, NR3C2, CEBPB, INTS5, TLN2, CDK5RAP3, CEP170B, TMEM203, DLX1, TNFSF13, ESRP1, PITX2, TRAF4, CKB, VPS72, MICALL2, TRA2B, MLLT6, LPP, AMN, ZWILCH, CDX2, CHP2, ASXL3, PHB2, HOXA5, ZNF598, ASAP2, TRIL, FOXA1, PER2, PPARG, KHDC4, LGR4, FBL, PIGR, PPP1R16A, FAM120A, EXOC8, CIMIP2A, PNKD, MT1G, ITM2C, TXNDC11, ZNF503, EDN1, SORBS1, FAM120AOS, ARFIP2, E2F2, ATP6V0C, SECTM1, IGF2BP1, IL11RA, DLL4, GCOM1, SEMA5A, WDR90, RHOB, B4GAT1, BSG, EFNA2, SREBF1, JUNB, PIDD1, UQCC3, KPNA7, AGPAT2, RPL8, PRSS8, TMEM141, RGMB, BAK1, P4HB, ST14, B3GNT8, HOXA6, ZBTB7A, S100A16, CHPT1, WDR45B, ENGASE, CLDN3, EPB41L4B, HOXA7, FOXA3, GFER, SPATA2, ARHGEF38, UBE2H, BARX2, BLOC1S1, CYB5R3, RNASE4, PRR15, RAB1A, GPT, ARHGEF37, WDR24, ME3, CIMIP4, PDXDC1, KREMEN1, APOLD1, CHD2, LENG1, RNF103, SAMD5, CALR, RNF151, MSH5, AP5B1, C11orf58, BRINP3, BCL3, TRABD2A, SF3B1, PNPLA2, UGT1A6, EPB41L1, ZNF552, SLC6A7, BCL11B, PLOD2, RPL17-C18orf32, STPG4, NBPF1, ZIC2, EFNB1, MLEC, CDC42EP5, DSC2, IGSF8, TBL3, ERRFI1, CNKSR3, C11orf98, PID1, LRP5, ZFP36L1, ERBB2, CFDP1, HOXB9, PLXNA2, NR5A2, ADM, ZBTB7B, MRPS18B, PARD6B, HOXD13, EPCAM, PIK3R2, CXXC5, CLTB, SSH3, HOXB8, PDLIM1, IER2, SORT1, NDUFAF3, GCAT, CASZ1, ATP8B1, UBE2R2, SNX5, GGT6, ZFP36L2, SPRTN, MAP3K21, NUAK2, TMEM63A, GNG4, PLPP5, KMT2D, CDX1, FXYD3, HLA-DMA, ZDHHC3, ARHGDIA, WDR1, RAB40C, CCDC6, RPLP2, SLITRK3, KLF5, GATA6, CBLC, RIN2, SACK1E, BLNK, SIRAL1, CATSPERQ, JUP, GNA11, TOR1AIP2, OAT, HMGA2, S100A1, EPHA2, ELOVL7, CLK1, PKP2, SLC25A1, FOXD1, NUMB, ZNF775, RABL6, LTBR, MFHAS1, SLC39A5, SPRY4, SH2D6, KRT8, ABHD14A, DDX47, UBL3, COBL, ZNF664, MAP3K14, PITPNA, MGAT4A, EMG1, SCIN, IRF6, CDCP1, FOSL2, ACTN4, LRRC75B, KCNJ2, BAHCC1, C9orf152, FBLIM1, ANXA2, BAG4, SELENOW, FAM117B, SEMA6A, LIPH, NUDT4, HOXA1, RHBDD3, COG3, TUBB4B, FOXD3, PADI2, TRMT112, ATE1, HOXD12, FAM171A1, FAM81A, RAB11FIP1, TNFRSF11A, CBARP, ACOT1, RPLP0, ADCY6, CIPC, VPS52, HNRNPH3, STRN, LAD1, TMEM171, RXFP4, CYCS, HES1, PRCC, EPPK1, NDUFB10, MAGI1, TMPRSS4, MRGBP, HADHB, SACK1F, EHD1, SHH, CHDH, NR6A1, TMEM51, FAM3D, RARRES1, HOXB6, FTH1, MLLT3, CPSF1, RPS11, CYSRT1, ABCD3, ITGA6, LOC728743, C1QTNF1, AMDHD2, BCL2L13, RHBDL1, TET3, LGALS3, NRIP1, DACH1, TRAF3IP2, CDC50B, TMEM223, CTDSP1, SPHK2, CLDN4, RNF44, FUT6, HOXB7, SSNA1, CTDSPL, ELF3, PERP, STK3, CIRBP, PRDX5, SLC39A1, AGR3, ID2, ANKRD9, SNAI1, MSLN, WDR82, SOWAHB, PDZD8, SOCS6, TXNIP, LARGE1, HRC, TMBIM1, SERP2, EXT1, SLC52A2, MOGS, HOXA4, HOXB13, CLDN9, ARRB1, MED28, TOGARAM1, ERGIC1, EPHX2, PIGT, TAOK3, INAVA, MGME1, SYNGR3, VIL1, TEAD1, SLC39A4, WNK2, MYO1E, PDSS1, POU2AF3, PLS1, ZNRF3, NELFB, NAPA, TNRC18, SLC45A3, DUSP16, REXO1, FLNB, ANAPC2, TRMT61A, SEMA3B, CLDN7, JMJD6, RNF224, GBA2, AVPI1, SYNGR2, LGALS4, PTGES3, FAT1, EFNA1, IER5L, LIMA1, BBC3, SOWAHA, ZBTB37, TTLL10, LIMK2, ZBTB38, SAE1, ARRDC4, ZNF704, ARHGAP32, ACADS, SERINC2, CAPZA2, PHPT1, OVOL2, RNF43, STARD3, OCLN, NAPEPLD, MBLAC1, DHRS3, S100A14, MTMR11, ALKBH5, DGAT1, GMDS, ZNF462, SPRY2, CNN3, ENTREP2, EXOSC7, TFF3, TMEM176B, BAD, ILF3, RNASEK, SENP2, ATF4, CKS2, ZNF516, FAM110C, HOXA13, UGT2B17, ZNF703, RPL18, RPL13A, MUS81, CD9, WSB2, CBX8, ESRP2, TMEM45B, HOXA9, BAIAP2L2, LRRC14, FGFR3, CEACAM16, ZCCHC14, JOSD1, OSER1, SUDS3, KDM6A, SAMD13, METRNL, SYMPK, RHOF, TBX3, DVL2, SPRED2, MECOM, BRD2, VDR, ARHGEF16, ETS2, ZNF143, IGFBP4, SIX5, CALM2, HYPK, ARID2, HNF4G, UGT1A10, NBEAL1, SLC12A9, PDGFA, FBXL6, SLC16A5, PLPP2, EPHB4, ZIC5, SLC25A10, CEP95, TP53INP2, RIPK4, YAP1, EIF4A1, CARHSP1, DEGS2, BCL11A, B3GNT5, JMJD8, TOX3, RPRD2, HNF4A, NDOR1, ZNF622, ZNF608, FZD5, GLB1L, CMBL, PCBP2, CARMIL1, CLIC1, ACTMAP, DCAF6, ARID5B, CXADR, FAM135A, HBEGF, COXFA4L3, LSM7, FAU, ATP1B1, LRRC24, SPAG9, GPX2, MISP, PPP1R15B, SLC12A2, SOWAHC, MYL6B, POFUT1, TMEM63B, MBNL2, MYL6, HEXIM1, NDUFA7, GABARAP, DPM3, CSKMT, LRRC31, MKRN2, PIWIL4, TMEM63C, FAM174B, TUBB2A, DDAH2, FRAT2, MT1H, MIDN, SDCBP2, GPR160, HSPA1A, EGLN2, IL17RE, ARF6, HDHD3, VPS37B, SP9, FOXP2, RPS19BP1, B3GNT3, CBX3, SLC38A2, CRACR2B, KDM5B, IRF7, SEMA3C, IQGAP1, PTMA, PRAC1, URAD, CATSPERZ, ONECUT2, EHF, GRHL2, MNT, MANBAL, PPP1R15A, ATP5F1D, ZSWIM6, RHPN2, TMEM37, KCMF1, TMEM236, NSUN6, MUC12, TMC5, CENPB, HSD11B2, MED24, TAPT1, PPP2CA, MED18, NHERF1, DUSP8, YOD1, PMM1, GRAMD4, POU3F3, ZNF517, YBX1, HOXA3, TPI1, RPL17, CCND1, DEAF1, MKNK2, ENTPD2, RNF223, ARF4, FOXH1, AKT1, RPS6KA1, EPHB3, TMEM238L, DDX5, MYZAP, ZC3H4, GNG12, HMGA1, CRKL, SP8, AGAP1, ABL1, HOXD1, HEXIM2, KLF16, GNAQ, NRARP, PLCB3, SMAD7, WDR12, FARP2, TMUB2, KRT19, TNS3, MNX1, WEE1, GAS6, HOXB5, ARHGAP8, LRR1, HOXB3, TP53TG5, PRR13, ECH1, PIK3IP1, CLEC3B, POLG2, PRKCD, SH3RF1, MST1R, PTEN, STPG3, ATP9A, SLC52A3, TTC6, TRIOBP, E2F8, EFNB2, PFN1, ETHE1, PSMB3, METTL23, LRRC75A, PWWP2B, VASP, HEY2, PLEKHG6, VILL, ANXA11, KLF3, SERINC5, INF2, NADK, RSBN1L, FANCA, SETD1B, DISP2, PPP1R14B, CYSTM1, GPR137, TPRN, NQO2, IRF2BPL, AK3, TECR, SUSD1, NECTIN1, GSK3A, PRKG1, ARL5B, CHMP4B, FUT4, RNF41, LIPG, PRUNE1, TMEM54, PPP1R14C, PPP1R1B, DBNDD2, PSMB2, BAIAP2L1, PLXNB1, HOXD3, NHSL3, FOXC1, TAF4, ZMIZ1, MAFG, CDKN1B, LDLRAD4, STUB1, REPIN1, PIP5K1A, APBB2, FARSA, MPST, MARCKS, ZC3H10, PTPRK, NABP2, SEMA3F, DLX2, SOX4, FUT2, CANT1, RAB20, RPUSD4, MYBBP1A, HSPE1-MOB4, CAMK2N1, EPHB2, HNF1B, ELL3, CDC42BPA, PTPN3, IGF1R, TAF11, PYGB, HADHA, CD68, PLCH1, SPATA20, GDF15, RAPGEFL1, PPP4C, FUT3, CLIP2, KLF4, MAT2A, TST, PTPN21, POF1B, ACKR2, MLXIP, HOXA10, HOOK2, SGPP2, GNB1L, CDC25B, CGN, COQ5, OSR2, TUFT1, VEGFA, CLRN3, PDK4, C6orf132, NPW, DNAJC22, CERK, KLLN, RDH5, METTL27, HR, HSPA1L, RGP1, GPRIN2, HOXB4, MYO10, MFSD1, KMT2E, SH3RF2, HSPE1, MEF2D, TOB1, ACAA2, S100A10, LBHD1, MGLL, LAMB3, NOP58, TP53I11, SLC25A34, LRIG1, TIMM10B, PGAP3, PAPSS2, SLC44A4, CAPN5, HOXA11, PPP1R10, FKBP2, EPN1, FOXP1, PCGF2, ARHGEF10L, GLYCTK, SELENBP1, ID1, ID3, DNM2, SLC34A3, ANG, TMEM253, CA12, ZNF664-RFLNA, PUM2, NR2F2, RNF10, GRB7, ADH5, TMEM176A, BAIAP2, F2RL1, MYH14, PCDH1, SMAD3, PLAGL2, CSNK1A1, SLC50A1, ZNHIT2, RPL41, LGALS3BP, TRAF7, SPIRE2, PRDX2, CEBPA, SRSF3
Column: 41588_2026_2755_MOESM6_ESM.xlsx-top1k_proteinCoding_gene-Topic33_Gene

Paper: PMC13649587 (part 11 of 16)
